Paper: PMC11889941
Source: Rummagene, which extracts columns of genes from supplementary tables. Genes are given as human symbols even where the study used another organism, and not in the table's order.

Column: 13578_2025_1371_MOESM1_ESM.docx-0-Gene
Genes (7): IL17RB, MMP9, GAPDH, MMP2, IL17RA, CARHSP1, IL2
